Source: Rummagene, which extracts columns of genes from supplementary tables. Genes are given as human symbols even where the study used another organism, and not in the table's order.

Genes (52): ALMS1, ANKLE1, ANKRD36, ASPN, ATN1, ATXN1, ATXN2, ATXN3, BCR, CAPRIN1, ERICH6, FADS6, FAM120B, FDFT1, FLG, GALNT14, GXYLT1, HTT, IGLL5, KDM6B, KLF2, KRT10, KRT18, KRTAP5-7, LNP1, MEF2A, MUC16, MUC17, MUC3A, MUC4, MUC6, MYBBP1A, OR2T29, PABPC3, PCLO, PPP2R2B, PRSS3, RP1L1, RPL14, RSPH6A, SENP7, SLC9B1, TAS2R46, TMEM247, TRAK1, USF3, USP17L17, VCL, WDR89, ZNF257, ZNF384, ZNF77
Column: pone.0201546.s004.docx-0-Gene
Caption: we identified 57 selected distinct candidate variants in the 11 cases (Fig 2B and **S3 Table**)  Somatic mutations identified by whole-exome sequencing (WES) in 11 EBV+ DLBCL cases.(DOCX)  Click here for additional data file

Paper: PMC6091946
